Paper: PMC13530989
Source: Rummagene, which extracts columns of genes from supplementary tables. Genes are given as human symbols even where the study used another organism, and not in the table's order.

Column: ccr-26-0481_supplemental_table_2_suppst2.xlsx-Sheet1-Unnamed_1
Genes (5): IL1B, CXCL8, IL2, IL6, CSF2
